Paper: PMC13761758
Source: Rummagene, which extracts columns of genes from supplementary tables. Genes are given as human symbols even where the study used another organism, and not in the table's order.

Column: v1.xml-Table_5-Alteration
Genes (7): BRAF, ERBB2, IDH1, IDH2, KRAS, NRAS, PIK3CA
